Gene lists read by software from the paper's tables and supplementary files (Rummagene). Names were converted to human gene symbols, whatever the organism studied; row order is not kept.

Genes (8): PNLIPRP2, APOE, HMGCR, SCARB1, ABO, ABCG5, NPC1L1, ABCG8
Column: 41467_2021_Article_27706.nxml--Candidate_gene_kb

Genes (154): KCNN4, S100P, THADA, ARC, DPF2, VAV2, IL1RAP, BCL3, AGAP1, ABCG5, SLPI, SLC20A1, REXO4, CDH2, LDLR, FAM169A, AEBP1, ZFP36L2, OBP2B, SURF6, HVCN1, ELAPOR1, ANKDD1B, HEY1, ZFAND5, ERCC1, CFLAR, FASTKD4, TCTN1, ABCG8, TFF3, SHTN1, KCND1, DMXL2, PRSS33, TSHZ3, CASP5, TRAPPC6A, UBE2D4, TMEM163, GCNT4, PLEKHH2, NUDCD3, CACFD1, SCARB1, CEACAM19, DBNL, MPZL2, ZMIZ2, NPC1L1, ABHD5, PREPL, PXDN, ACP3, PANX2, UBC, H3-3A, CAMK2B, POLM, CAMP, PNLIPRP3, GPR162, EYA2, SCRN1, ID2, MED22, HMGCR, WWC3, CTSA, ABCG1, POLD2, DDX56, NOP10, STK17A, TMEM43, VASP, ZNF296, NPL, TMED4, MAK, NLRP1, PPM1B, ZNF235, TRIM24, P2RY10, VNN1, SURF1, CAMKMT, SERPINH1, P2RY14, CYBRD1, FHDC1, CCM2, SETX, CERT1, CEP19, LILRA3, TMOD2, CCPG1, PIK3CB, RPL7A, DDX31, ADAMTS13, DUSP2, PNLIPRP2, NACAD, PDZD8, CA4, OASL, ENO4, MYO1G, GCK, TOM1, APOE, TLR6, PPIA, BLVRA, IL17RE, POLK, LRPPRC, OGDH, TGFA, LRWD1, NDRG1, URGCP, GFI1B, ZNF224, H2AZ2, TDP2, RAMP3, PPIAL4G, KCNJ2, SHKBP1, SURF4, HECW1, FCN1, ABO, SLC2A6, MME, NPAS4, APBB3, ZNF230, FAM163B, ENC1, CYP1B1, POC5, COA1, PGAM2, RALGDS, GBGT1, NSA2, EML4, NECTIN2, DYNC2LI1
Column: 41467_2021_27706_MOESM4_ESM.xlsx-S5b-Unnamed_7
Caption: Supplementary Data 1-19

Genes (77): SHTN1, APOE, H3-3A, CACFD1, PDZD8, OBP2B, DBNL, VAV2, CAMKMT, REXO4, ABCG1, RAMP3, CERT1, NUDCD3, SURF6, DYNC2LI1, IL17RE, CCM2, GCNT4, LDLR, POLM, BCL3, DDX31, PNLIPRP2, UBC, MYO1G, VASP, GBGT1, THADA, SURF4, MED22, RPL7A, PPIA, FAM163B, ADAMTS13, POC5, ZNF224, AEBP1, FAM169A, ENC1, POLD2, UBE2D4, SCARB1, BLVRA, ZNF235, TRAPPC6A, PPM1B, DDX56, NSA2, ENO4, GCK, URGCP, NPC1L1, RALGDS, ZMIZ2, OGDH, SETX, GFI1B, HECW1, TMED4, ANKDD1B, SLC2A6, ZNF230, ABCG5, ABO, PLEKHH2, POLK, SCRN1, KCND1, ABCG8, FASTKD4, SURF1, NECTIN2, CAMK2B, LRPPRC, PREPL, HMGCR
Column: 41467_2021_27706_MOESM4_ESM.xlsx-S8b-Unnamed_7
Caption: Supplementary Data 1-19

Genes (6): HMGCR, SCARB1, PNLIPRP2, ABO, APOE, NPC1L1
Column: 41467_2021_27706_MOESM4_ESM.xlsx-S9a-Unnamed_3; 41467_2021_27706_MOESM4_ESM.xlsx-S9b-Unnamed_1; 41467_2021_27706_MOESM4_ESM.xlsx-S9d-Unnamed_2
Caption: Supplementary Data 1-19

Genes (5): SCARB1, NPC1L1, APOE, HMGCR, ABO
Column: 41467_2021_27706_MOESM4_ESM.xlsx-S9a-Unnamed_4; 41467_2021_27706_MOESM4_ESM.xlsx-S9d-Unnamed_3
Caption: Supplementary Data 1-19

Genes (5): PNLIPRP2, ABCG8, SCARB1, NPC1L1, ABCG5
Column: 41467_2021_27706_MOESM4_ESM.xlsx-S16-Unnamed_2
Caption: Supplementary Data 1-19

Genes (22): UBXN4, DNAH11, DOCK7, DHODH, ABCA1, GPAM, EFCAB13, ST3GAL4, SMARCA4, ASGR1, ICA1L, HMGCR, ABCA6, HAVCR1, GCKR, APOB, UBASH3B, ZPR1, LIPG, RHCE, SLC22A1, ALDH1A2
Column: 41467_2021_27706_MOESM4_ESM.xlsx-S17-Unnamed_2
Caption: Supplementary Data 1-19

Paper: PMC8748632
